Paper: PMC8326938
Gene lists read by software from the paper's tables and supplementary files (Rummagene). Names were converted to human gene symbols, whatever the organism studied; row order is not kept.

Column: cia-16-1457.nxml--Name
Caption: A total of 9**7**  Distinct Urinary Proteins in Young Donor/Old Recipient GroupKRT4KRT13AHNAKSERPINB3FABP5A2ML1SBSNPARK7ALDOACSTBANXA1CRYMPPIBAOC1SERPINF1ACPPSERPINA1COL18A1AGTFGBC3SERPINA3APCSLBPHRGF2C9PGA3
Genes (12): GP1BA ENPP2 SLC3A2 ITIH1 GPLD1 PCSK9 PLXDC2 C3 CD109 APOA1 SAA1 CLEC3B

Column: cia-16-1457.nxml--Gene_Name
Genes (28): FABP5 CSTB PARK7 AGT SERPINF1 KRT4 AOC1 COL18A1 SERPINA1 PGA3 AHNAK C3 ALDOA C9 APCS ANXA1 SERPINB3 SBSN FGB SERPINA3 F2 KRT13 HRG CRYM LBP A2ML1 ACP3 PPIB
